Paper: PMC11649748
Source: Rummagene, which extracts columns of genes from supplementary tables. Genes are given as human symbols even where the study used another organism, and not in the table's order.

Column: 240_2024_Article_1674.nxml-Table_2-Gene
Genes (9): CCDC27 PER3 ARHGEF10L OR8G5 RERE CDK11B DOCK5 HSPG2 CNKSR1
